Source: Rummagene, which extracts columns of genes from supplementary tables. Genes are given as human symbols even where the study used another organism, and not in the table's order.

Genes (10): OPRM1, NTSR1, APLNR, ADRA1A, ADRB1, ADRB2, ACKR3, AGTR1, SUCNR1, RHO
Column: 41467_2024_49000_MOESM5_ESM.xlsx-Sheet1-Target

Paper: PMC11139983
